Source: Rummagene, which extracts columns of genes from supplementary tables. Genes are given as human symbols even where the study used another organism, and not in the table's order.

Genes (12): IL17RC, IL17F, CARD9, DOCK8, STAT1, TYK2, AIRE, STAT3, IL17RA, IL12RB1, TRAF3IP2, CLEC7A
Column: ppat.1004456.pdf-0-Gene

Paper: PMC4256420
